Paper: PMC9102601
Gene lists read by software from the paper's tables and supplementary files (Rummagene). Names were converted to human gene symbols, whatever the organism studied; row order is not kept.

Column: 40779_2022_Article_382.nxml--IL-17_family_member
Caption: The potential role of IL-**1**  Preclinical and clinical data of IL-17 family members in pulmonary inflammation and fibrosisIL-17AIL-17BIL-17CIL-17DIL-17EIL-17F
Genes (5): IL17F IL17D IL17A IL17C IL17B
